Paper: PMC3660316
Gene lists read by software from the paper's tables and supplementary files (Rummagene). Names were converted to human gene symbols, whatever the organism studied; row order is not kept.

Column: pone.0064801.pdf-1-Official_Symbol
Genes (36): ACAD10, ANAPC11, ANKRD34B, AQP1, ARHGDIG, ARL8A, ASGR2, ATAD3B, ATG101, BNIP5, C1QL3, CAPS2, CHKB, DLX2, EOMES, ERAS, GET4, GOT1, GXYLT1, HPCAL1, MCUB, ODC1, OTUD7B, PPM1D, RIPPLY3, RLN1, RPP40, SCNN1G, SLC25A48, SLC6A3, SMIM3, SYNJ2BP, TMEM200C, TMEM267, VPS4B, ZNF367

Column: pone.0064801.pdf-1-Official_Symbol_1
Genes (34): ACE, ADCY5, ATAD1, BMF, CAMK1, CEBPB, CHKA, CLEC4F, FCHO2, GART, ICAM5, LIG1, LY75, MGMT, MYBPC2, NLRP12, NSMAF, P2RY1, PAQR7, PDE4DIP, PLEKHG4, PLEKHG7, PNMA1, PPIC, RNF149, TMCO5A, TTC38, TXNRD1, UBE2J1, UTS2R, YPEL5, ZBTB26, ZNF397, ZNF791

Column: pone.0064801.pdf-3-OfficialSymbol
Genes (7): BAG2, DAW1, KRTAP27-1, LINGO2, LY6H, POTEE, TMEM9B
